Source: Rummagene, which extracts columns of genes from supplementary tables. Genes are given as human symbols even where the study used another organism, and not in the table's order.

Genes (11): BATF3, ZNF367, ETV3L, MSC, NR4A3, E2F7, TF, FOXM1, PPARG, ATF3, NR4A1
Column: 41467_2025_65417_MOESM4_ESM.xlsx-Figure_3-Unnamed_10

Genes (11): SREBF1, ELK1, SREBF2, ZNF761, NFE2L2, ZNF275, KDM5B, GATA2, ZBTB5, THRA, TF
Column: 41467_2025_65417_MOESM4_ESM.xlsx-Figure_3-Unnamed_12

Genes (47): MSMO1, DUSP6, ACSL3, TKT, LPCAT3, EEPD1, MGLL, ABCG1, SREBF1, SLC29A2, SREBF2, MYLIP, BRWD3, CLCN6, PCYT2, S100A9, FASN, CHCHD2, DHCR7, CYP51A1, IL1RN, TMEM156, ABCA1, SCD, LSS, UGCG, ACACA, RARA, ABCD1, LDLR, MID1IP1, MVD, FADS1, IDI1, ACSL1, TGFBI, INSIG1, ARL4C, HMGCS1, RNF145, MMAB, MKNK2, DHCR24, DBI, STARD4, SDC3, TMEM135
Column: 41467_2025_65417_MOESM4_ESM.xlsx-Figure_3-Unnamed_43

Genes (9): TM7SF2, MSMO1, LSS, DHCR7, SC5D, NSDHL, EBP, CYP51A1, SQLE
Column: 41467_2025_65417_MOESM4_ESM.xlsx-Supplementary_Figure_4-Unnamed_55

Paper: PMC12583646
